Paper: PMC6327249
Source: Rummagene, which extracts columns of genes from supplementary tables. Genes are given as human symbols even where the study used another organism, and not in the table's order.

Column: bi8b00925_si_002.xlsx-Mass_Spec_Result_Band-Unnamed_3
Caption: bi8b00925_si_002.xlsx
Genes (200): TRAF6, AHCYL2, NMT1, AZGP1, NUDCD1, CADPS2, KLHL3, POLB, SRGAP1, FNBP1L, EHD2, TOM1L2, HNRNPK, APPL1, MPP2, ADD3, GAD2, AHCYL1, RUFY1, WASF3, PRMT3, DMD, NCKIPSD, PFN2, CAMKK1, CRMP1, ADD1, NCDN, OSBPL10, UBA52, PSMD3, BIN1, CORO1B, SNX2, NAE1, ISYNA1, AP2A2, CSDE1, CCT6A, GIT1, PDE1B, ACTA2, UBAP2L, ABI1, HSPD1, ATP6V1A, MON1B, UBXN7, RUFY3, SYNJ1, TTN, OGA, ANXA2, PSMD2, NRBP1, OXR1, MINK1, ANLN, REPS1, DPYSL3, TRIM9, CPSF6, WDR47, C3, PUF60, CCT8, DPYSL2, ZC3H12B, PXN, TBC1D15, NUCB1, HSPA6, CCT3, CCT5, DNM1, HNRNPL, EPB41L3, CUL2, CCDC6, CBS, EMILIN3, HSPH1, ARHGEF6, PPP3CB, CTTN, STAM2, KPNB1, CNTN1, AP2A1, VCP, BCAN, SRRT, G3BP2, CACNB3, G3BP1, EHD3, TRIM28, VPS45, KCTD12, DPYSL4, ACTB, RANBP3, LIMCH1, PPP2R1A, RPA1, SBNO1, CPNE2, SNX1, HSPA1L, ABI2, CUL4B, WDR44, DPYSL5, EPN1, LMNA, GLUD1, GUCY1B1, MAGI3, FOCAD, SNAP91, KIF21A, ITGAV, ACSS3, SHTN1, HSPA8, TUBA1A, EIF3L, EIF4B, RAP1GAP, GPS1, HNRNPLL, ARHGEF7, KIF5C, ILF3, GLS, KLC1, FNBP1, HGS, MAP4K4, ADD2, LLGL1, MAP1B, EPS15L1, VPS35, TRIM2, EHD1, CAMKK2, CTNNB1, NCOA7, PPP2R1B, STAM, KBTBD2, PARN, AP1B1, ASPSCR1, EPB41L1, EPM2AIP1, AP2B1, BAG4, AMPH, RMC1, MAP1A, MAGI1, AAK1, HSPA2, KIF2A, NRDC, SNX27, RAPGEF2, AP1G1, RELA, PPFIA3, SEC23A, PPP3CA, RBSN, SYNCRIP, DPYS, POLI, RAP1GAP2, ARRB2, PRSS3, DPP10, KHDRBS1, CAPRIN1, SPTBN1, TRAP1, AP3D1, OSBPL6, MAPT, LARP6, STXBP1, BAG6, PAK1, CPNE1, SF3A2, MAP2, NCKAP1, ARCN1, CADPS, CAND1

Column: bi8b00925_si_003.xlsx-Sheet1-Unnamed_3
Caption: bi8b00925_si_003.xlsx
Genes (177): CCT3, STXBP1, CBS, REPS1, ADD2, KLC1, ARHGEF6, DMD, ACSS3, OGA, MAP1A, PPFIA3, ANLN, NRDC, KIF21A, PPP3CA, HNRNPLL, OXR1, RUFY1, RBSN, PFN2, SYNCRIP, CADPS, KPNB1, EPS15L1, AP2A2, CTTN, GLUD1, AAK1, ISYNA1, UBA52, CTNNB1, NCKIPSD, SNX2, DNM1, AMPH, RAP1GAP, BCAN, AZGP1, ABI1, PPP2R1A, WDR47, TUBA1A, TRAF6, ZC3H12B, CPNE1, PRMT3, BIN1, WASF3, GAD2, MPP2, AHCYL1, FNBP1L, AP1G1, SBNO1, LIMCH1, PSMD2, AP1B1, ILF3, RANBP3, ASPSCR1, MINK1, UBAP2L, SRGAP1, KLHL3, HNRNPL, ITGAV, HSPA8, EIF3L, CNTN1, CPNE2, LLGL1, VPS35, TBC1D15, MAGI1, EPN1, RELA, KBTBD2, UBXN7, PXN, POLB, ARRB2, MAP2, BAG4, MAPT, VCP, NUDCD1, EPM2AIP1, GLS, HSPH1, SRRT, SYNJ1, NMT1, RMC1, C3, G3BP1, EMILIN3, NUCB1, SPTBN1, CCDC6, ADD1, FNBP1, ARCN1, RAPGEF2, MAP1B, SHTN1, OSBPL10, CAND1, SNAP91, PDE1B, CAPRIN1, HGS, PPP2R1B, AP2A1, EPB41L1, TRIM9, PARN, APPL1, GIT1, CUL4B, NCDN, KCTD12, LARP6, DPYSL2, MON1B, EHD1, AP3D1, SF3A2, LMNA, PRSS3, KIF5C, CORO1B, ACTA2, TOM1L2, MAP4K4, PSMD3, GPS1, BAG6, POLI, CSDE1, WDR44, KIF2A, ATP6V1A, TRIM2, EPB41L3, CAMKK2, PPP3CB, NCOA7, DPP10, TTN, DPYS, HSPA1L, EIF4B, KHDRBS1, CACNB3, VPS45, TRAP1, ANXA2, GUCY1B1, PUF60, NCKAP1, AP2B1, HNRNPK, ACTB, RAP1GAP2, RUFY3, RPA1, FOCAD, CUL2, SEC23A, CPSF6, PAK1, NRBP1, TRIM28, STAM, HSPD1, NAE1
